Paper: PMC13336824
Gene lists read by software from the paper's tables and supplementary files (Rummagene). Names were converted to human gene symbols, whatever the organism studied; row order is not kept.

Column: ADVS-9999-e76308-s001.pdf-1-Nterm_2aa; ADVS-13-e76308-s001.pdf-1-Nterm_2aa
Genes (7): PPP1CB, MMP12, MGAM, THPO, MITF, MCAT, MTR
